Paper: PMC7055103
Source: Rummagene, which extracts columns of genes from supplementary tables. Genes are given as human symbols even where the study used another organism, and not in the table's order.

Column: 12957_2020_Article_1817.nxml--Gene_symbol
Caption: and the functional annotation of the DEGs involved in these modules was analyzed (Fig. **2**)  Functional roles of 10 hub genesCDK1CDC20AURKAPLK1AURKBCDC6KIF11CCNA2CENPEMKI67
Genes (10): AURKA CDK1 CENPE CDC6 KIF11 AURKB CCNA2 MKI67 CDC20 PLK1
